Paper: PMC12852118
Gene lists read by software from the paper's tables and supplementary files (Rummagene). Names were converted to human gene symbols, whatever the organism studied; row order is not kept.

Column: 42003_2025_9397_MOESM3_ESM.xlsx-Supplementary_Data_1-Supplementary_Data_1_906_PLS1_genes_Z-score_3_pFDR_0_05_associated_with_mALFF
Genes (856): RBP1 POU3F1 ODC1 WNT10A PCDH17 SYNM GGCT SMARCD3 ARHGAP25 SLC35F2 WDR48 COX11 OPN4 ECHS1 TOX4 UQCC1 PIERCE2 TFRC LHX6 GRID2 ZNF622 PCED1B HDAC5 GRP SOX3 CLPS DIO2 CEP15 YBX2 ITGA7 ACTR10 RAB3C PDXDC1 ADORA2B HLCS ADRA1A APEH ZFYVE21 RASL12 AKAP12 DIO3 PIERCE1 PRDX2 TMEM9 POLE4 PSMG4 MEPCE MLNR APLN SLC27A4 TGFB2 TYW5 PIRT CNTN6 SC5D TIMM8B RSU1 KCNN2 GGTA1 COPRS SFXN4 PSMD12 AMN1 SMIM10 CHCHD4 CACNG4 ACOT7 RXFP1 LGALS1 HABP4 POMP SYT6 CLEC18B SLC25A11 FDPS PRRX1 CTR9 CACYBP DOK7 ZBTB45 PCMT1 SPSB2 ATP13A2 CDT1 RBX1 SLC35G2 GAL ETV5 CFAP90 ISCA2 EMID1 CD248 LY96 FZD1 TMEM117 SGSM1 LYPD1 MYH10 NAXE DHCR24 NEK11 TSPAN33 LUZP2 TMCO1 PRMT2 UBE2M CTXN3 WLS RABGGTB ETFB TUBB6 STRADB VAT1L CCDC110 GMFG TMSB4X SPATA18 NTAN1 FEZF2 MCUB PSME3 HEMK1 SIK2 EFNB1 ACO2 RSPO4 RHOF DUSP6 C11orf96 NFATC4 HSPB1 TCIM ASAH1 KCNJ16 NUDT10 GREM2 MRPL18 PXDC1 KRT86 SLC35E3 XYLT1 FANK1 UHMK1 TRMT112 PSMC1 ZC2HC1A MSRB1 MORF4L1 MRPS23 NIP7 PSMD4 DIAPH3 SF3B5 CIAO2B HACD1 CCBE1 GXYLT2 R3HCC1 VIT PCDH8 MRPS28 SNUPN KYNU SLC1A1 PCNP RNF182 POLR3H TCP1 RETREG2 TUBB8B PFDN2 ADAMTS2 COX6A1 RPA1 BAG1 NDUFB8 CRISPLD1 METRNL UBE2N PRXL2A KCNMB2 SPRY4 MED10 TRMT10C NDUFA9 DNAL1 MIEF1 ITGA8 KCNA5 SMYD3 EMC7 CRADD RPS10 OVOL2 MICOS10 ABHD12B TMEM163 TUNAR IDH1 C22orf23 FHOD3 RCAN2 PINK1 CDC123 ADAMTS9 PCBD1 CLEC2L SUSD4 RCN2 SOX6 GSKIP GNB4 CALML3 PBX1 TAC1 DYRK3 COMP NMNAT3 KLHL29 HTRA2 CETN2 MRAP2 CCT2 CNMD CCDC148 PTGR1 NDUFAB1 AIRE PAX6 ST6GAL1 NDUFS3 ASGR2 CLCN5 ATP6V0D1 VPS37D SLX9 SAMD4A RHEB ITGB1BP1 SAMM50 PSMC3 ARL3 ZDHHC23 LCP2 HSD17B6 C1orf21 ZSCAN5A NDFIP2 MRPL42 TMEM141 ECI1 GYG2 CISD3 KRT31 TTC9 TEX30 STK39 MPV17 ANAPC10 SEM1 EFHC2 GBA1 HCN3 ZNF219 MRPS18A HELZ2 ACTC1 PCYOX1L EDARADD PARL TMEM65 HSF1 MLLT1 DZIP3 SYCE3 COLGALT2 TMED3 GALM DPY19L1 DHRS7B CLEC11A PRELID3B DNAJB1 FZD8 NAP1L5 SUGT1 USP12 VWA5A C17orf67 C1orf54 PRR29 ENO1 CFAP184 GALNT16 AACS STXBP5 NRP1 CTSZ CDH13 GDF10 SCRG1 TRIM67 RGMA MSANTD3 MPI TG ADSL ME2 ASIC2 CNR1 WASF3 MGAT4C PPP1R17 GKAP1 SPMIP6 SCCPDH MCM6 TMEM70 LAMTOR2 IMP4 CHST8 TXNL4A ARMCX6 NUDT14 GCNT1 PHF23 B4GALT7 MROH7 CRYM ITGB5 STMN2 RBKS LDAF1 TXN2 ANP32A HDDC2 RSPO3 FOXF2 MRPL20 WFDC1 CIMAP3 DACT3 CLU HSPB3 PRPS1L1 SPCS2 GOLM1 B4GALT2 DRC12 CAMK1G GRIN3A ZDHHC7 NSMCE1 USP35 SLC7A10 EIF4E CDH11 HCN4 RPS19BP1 PCSK5 CMTM4 TBC1D9B SGCE CRACD PNP GFUS NABP1 RPL3 RABIF ATP6V1H ZMYND10 PRDX3 PFKP GATB GGNBP2 CDHR1 CHST15 FGFBP3 C12orf76 MAPKAPK2 TLK1 ATP6V1A MRPL23 RAB18 CLPTM1L PCDH20 SKAP1 SOX11 PLK3 ZSWIM7 ARL15 RAB3IP AZIN2 CRYBG3 TECTA DNAAF19 ZNF423 HAGH CCSER2 HTR7 DBNL CHST9 CFAP52 OTUB1 SIX3 ELAC2 TMEM208 MT1F KCTD10 DNASE1L1 PREB SRP9 VPS29 CAMKMT GPR143 AKR7A2 FAM229B KCTD15 VANGL2 PSMC5 ACTA1 PGM1 GEM HIGD1B RTP1 TGFBI AKR1B1 RNF128 GBE1 CREM CRYZ PITPNB NFKBIE ATP6V1F GSTO1 ERICH1 NSDHL OSTN RAB39A STOML2 RPS4Y2 ECRG4 MRPS2 ATP2C2 RPL5 TUFM ATP6V0E2 IDI1 CHPT1 SPR TTR BCL7C SPCS1 STK17A STX7 JMJD4 CHCHD6 FRA10AC1 ZMYND12 ADAMTS7 SAMD4B PLBD1 PHB1 CCT5 UAP1 SAT1 ISCU TNFRSF21 ARHGEF28 TBCA STARD3NL PNPLA4 VPS33B FAM120AOS LYPD2 PPARG SEMA5A HSBP1 LRRN2 RAMP3 OCRL SSC4D RSPH14 DMXL1 GDA DENND2B GRB14 TATDN1 SCRN3 GABRA3 ANXA4 WTIP MPHOSPH6 ENPP6 TSPAN2 G0S2 RGN TUBB3 BCKDK CCDC92 S100A6 BLCAP GNG11 C11orf97 RAB11A ENTREP2 PDLIM3 COA1 FLAD1 MRPS33 STBD1 NIT1 STX12 ADISSP NR4A3 TM6SF1 VSIG10L OPRK1 CH25H SEC11C SMO ZIC4 FSAF1 DCUN1D5 MGST3 GPATCH4 CD63 PSMA7 TMEM255A SULF2 DBX2 HRAS ATP6V1E1 MTRES1 ATP5PO FZD7 LYPLA2 EFL1 ALDOA LBH PKN1 NANS BRK1 AGMAT MRPL51 PSMB7 MYO5B SLPI NIPSNAP3A COX4I1 PCBP3 PEG10 CD163L1 NCBP2 SCGN PIP4P1 RARRES1 RNF5 CHMP5 TRO NUDT7 FABP5 SMIM29 TMEM184B GPD1 DNPEP COMMD9 GLO1 CETN3 CTH CBLN2 GOLT1A PRPS1 UBE2D2 KLHDC8A DDAH1 TCTA SLC2A14 TIMCC MINAR1 HSPE1 CD6 AKR7A3 SPON2 GLDC RESP18 AP2M1 PPIF PPEF1 TRIB1 VWA3A PLCH1 ANO10 SEZ6L PCDH10 ECI2 DIABLO MSRB2 CDO1 BCL6 AKTIP VSTM1 MRPL37 FABP6 BLOC1S2 PNPLA3 CENPP AKAP7 SCOC BTRC PRKAA2 MEAK7 NARF ZIC1 SNAPIN COL21A1 KRT19 CCDC28A EBPL SPHKAP TRIP12 DYNLL1 CCNDBP1 ZNHIT3 BCL11B CNTN4 TNFRSF14 MAOB CDC27 PIN1 MRPS21 PMM1 POMGNT2 PDCD6 GHITM NDUFA8 LMO7 WIPF3 LYPD6 LYRM1 IARS2 SNX25 ASB2 BTNL9 CRHBP IFT27 RNF175 CENPF DOK6 ARHGAP12 CCDC167 GRSF1 GET1 CARMIL3 KIFAP3 TUBB4A CTXN2 DHRS9 CCM2 CCNH SRP19 FJX1 CTNNBIP1 ECH1 PITPNC1 ZMYND15 PCYT2 CHMP4A FITM2 RPH3AL GRIK4 SH3BGRL3 QTMAN TOMM22 PROCA1 NANOS3 AHCYL2 DNAH14 ENO3 CDKL4 TIMM22 NME1 LARGE1 C8orf33 MPPED1 PTS CARMIL1 ZMPSTE24 PI4KA HIGD1A TEX26 SDK2 LZTR1 SLC7A6OS FSTL5 AHNAK2 TSPAN18 RLIG1 B3GALNT1 PSEN2 RREB1 NTSR1 DPCD BCL2A1 CMSS1 MRPS15 RPS27L LALBA CFAP210 CNIH3 SHC3 SLN C1QL1 GTF3C6 NDUFAF4 MYOM2 NPLOC4 DMAC1 LDHC LAMA2 NTPCR GPR68 MAFG DHRSX LDHA PEX19 MRPS25 ACOT8 NPM1 KPNA2 GPR26 TTC7B BAG2 ADAMTSL2 RRP7A ARHGDIG FBXL15 CLCN6 MYL6 MYBPC2 RER1 AMDHD1 MSRA FDX2 RIDA SRM CALD1 RGS19 TUBB8 TCERG1L CCDC34 C2orf76 FERMT1 GPX4 PRR5 UQCRFS1 OAZ2 FARSA PSTPIP1 DCTN6 NDUFB6 DBI TSLIG3A HAUS7 SPATA20 FRS3 CSTB ALKBH7 COPS5 SYNGR1 PLCD3 OLFM4 GABARAPL2 TIMP4 BSPRY WNT5A SULF1 ASB6 TMEM182 VXN MICOS13 PALD1 GORAB PDLIM7 PTP4A1 SPAG7 LRRN1 SMIM20 CDK2AP1 ME1 LAMTOR1 EPM2A GAP43 FHOD1 DNAI4 PSMB5 MON1A PPP2R2A MCUR1 GSTM2 NECTIN3 FAM32A TMEM74 KLHL13 CYB5R1 TMTC1 TUBA1A PLA2G7 NDUFS2 HSPB8 POLR3K MYADM HRK OSBPL3 HMGCLL1 MYBL1 MYO16 UNC119 CABP7 UFC1 PEMT USP5 SELENOT RTBDN FAM181A RIT2 MAEA HGF DYNLT3 LAMTOR3 MRFAP1 RAB31 TACO1 ITM2C DSTN VAV2 NXPH1 HINT2 PMPCA PROS1 C2CD2 LAGE3 SEC61A2 HRH3 ARX NOP16 CDH10 NME7 INPP5K ACOT13 PIGS SPRY1 VMA12 MAP2K5 CHST7 ALKBH6

Column: 42003_2025_9397_MOESM4_ESM.xlsx-Supplementary_Data_2-Supplementary_Data_2_945_PLS1_-_genes_Z-score_-3_pFDR_0_05_associated_with_mALFF
Genes (867): MAML1 ELK4 METTL15 RBM45 ARID5A EYA3 CA4 MST1R CCDC66 DGCR8 WDR97 SORCS1 FSTL4 SLFN11 SRSF4 CSAD EDIL3 PHYHIPL HAUS8 UNC13B COL5A1 L1TD1 ARAP3 TCEAL8 ZNF541 MET PABPC5 TLE1 OSBPL10 SPDYE5 PCDHB12 SPEG GEMIN5 KCNH1 CEP152 BCL11A KIFC2 UNC5D ARL9 ATP2B1 PDPR ZNF785 TMEM109 SECISBP2 KLHL36 UBE2Q2 TTC14 BAAT ITGA2B FBXO32 SERTAD2 SLX4IP IQCN RORB RTEL1 PTPN4 FLRT3 EID1 SUPT20H NEIL1 INSYN1 FES CDH1 CHRAC1 DPH7 SAMD12 METTL25 ZKSCAN8 DVL2 USP18 GPR155 IQCJ ZNF398 LMTK2 MCTS1 MDC1 ZNF10 ELL TNNC2 RFX7 RGS7BP BMERB1 ZFAND5 INPP4B NR2F1 ANKRD49 ADAM8 PCDH11X SERPING1 AGO1 PLOD2 EML5 ACTN1 LRRC34 SLC22A10 RASAL2 IFRD2 IGDCC3 SNED1 MYBPHL CAPN15 RCSD1 DIS3 P2RX7 BRD2 FRMD6 COL13A1 ZNF385B IGSF9B TSPAN1 MCM5 FGF13 SMCHD1 CDC6 COX7A1 RAD9A ATF6B ITSN2 LAT VPS41 TMEM265 MX2 CAMKK2 MTHFD2L ARID1B HHIP RBM27 PRAG1 P2RX4 PDE7B MIS18BP1 ZFP90 RSBN1 OLR1 NPTX1 ZFP69B EP400 RSPO2 ZNF362 TSNARE1 AMD1 CATSPERQ ANKRD36C ARHGAP29 AP5B1 CTTNBP2 SUPT6H G2E3 TSC22D1 ZNF7 LY6D TMED8 TENM4 LRRK2 TP53AIP1 RSRP1 NFYA KCNV2 TRIO LDB1 FAM117B PENK PIK3R2 ADAMTSL1 RBM25 ARID3A OGT SFSWAP RCAN1 CAP2 LIN28B MED13 TFDP1 ZNF789 AGO4 DNAJC21 GNL3L TTLL7 DIPK2A CCDC88B PPL RPS6KA1 NCOR2 DIAPH1 RNF144A CFAP92 LAMP5 FTCD H4C8 ACP5 KCNA4 WNT3 FMN2 ATXN7 MPP7 ECHDC2 RBM14 ZNF534 ZNF507 FANCG SCAND3 ARK2C GABPA RAB11FIP2 DNAAF2 IL1RAPL1 PRDM11 MED1 ANGEL2 ZNF502 CTNNAL1 PNLDC1 BMAL1 NRDE2 PATE2 ANKRD65 ZNF615 BRD3 ATF1 GPATCH8 ARAP2 RTN4R NEGR1 PIAS2 TNFSF13B ELMOD3 PDCD7 RTKN2 TUT7 GPATCH1 NELL1 MAU2 SMAD4 KCND3 ZBTB8A ZC3H4 NIN CENPC EPHA4 CAMK4 HS3ST1 ARID3B FAM13B OLFML2A SPINK2 SRSF11 OTUD4 SYN3 EPC2 TMEM132E LYRM4 LPL CARD9 PLA2G4A L3MBTL2 OLFM1 JAG1 CDK13 TENM2 ATP4A ERI2 ISLR PCDHB14 PHF8 PKNOX2 USP1 MEF2A MAP6D1 CDK5R1 PPP3CA MTMR12 CEP44 KLF13 LPCAT3 WDR90 RGS12 RTN4 MAPKBP1 GTF3C2 TRIM7 CPAP GLIS1 FOXP2 TAF1 H1-1 TDRD1 CYRIB CAMK1D ZNF195 FBXO9 KIDINS220 LEO1 MBP ZNF845 TMEM38A GSDMB SLC60A2 COL27A1 H2AC8 TMEM266 VCX2 ZNF682 SCAF4 VN1R1 LRRC28 USP38 TPR SPDYE3 TOE1 TYK2 U2AF2 MAP3K7 NVL SYBU MXI1 JAM2 HTR2A ZNF446 ZIM2 BARD1 N4BP1 LONRF3 IGFALS PALM2AKAP2 HAUS3 RASA3 ANKRD24 DGKI CYP1B1 MYO7A TLCD4 PATJ SEPHS2 JAK2 UBN1 ZNF692 GFOD1 SMAD5 BRINP2 COL1A2 PTGR3 STAT1 ZNF677 ZNF133 USP49 ZNF77 MGP ZNF620 PRICKLE1 ZC3H6 PDIA5 PDGFD SRRM4 SMC1A FAM153A COBLL1 TNFRSF25 KAZALD1 RAPGEF6 CALML4 ZNF354C CUX2 GPR83 PLAGL2 DLG1 ZNF317 ACAP2 ITIH4 PABPC1 ROCK1 FAM185A NR2F2 CREB3L2 ELAPOR1 NR2C2 IP6K1 BCL7A NFYB IFT20 DCAF1 COL11A2 CCDC177 BCOR ARL4A PROX1 ZNF557 TUG1 ITGA9 PCDHGA12 AMT JUND ZNF774 ADAMTS13 THSD7A ZC3H7A ZDHHC18 ZFP37 DPP6 TPCN2 RBM15 RAB11FIP1 NBR1 RAD54L SMPX CRIP3 TAF11 CDH12 TMOD1 NOXO1 MCPH1 CNTNAP5 TK1 CASP5 CTNNB1 ZNF74 EPHA5 CHRNA2 BRINP1 POU3F2 BDKRB2 TBL1X FCHO1 NRG4 DDX55 OSBP2 GPR137C NAIP TAS2R31 WHRN EPHB1 GRK5 VCX RLIM SPIDR ARMCX4 MTF2 RAD54L2 THOC1 WDHD1 PLK5 PPP2R2C DCC DBP NRN1L KIF4B WAPL GUSB UNC13A SEC31B RGPD3 MAP3K12 ZWILCH ABCC5 ARB2A B3GALNT2 CPLX2 CACNG8 WNT2B PROSER3 C1orf162 KMT2E CENATAC ZMYND8 TP53I3 BRICD5 ZNF347 SLC17A6 PURB UBAP1L PPP4R3A UIMC1 SCARF2 RAD51D HYDIN EIF2A H4C5 ABLIM2 FLCN CHSY3 PLCG1 DNAAF5 SYCP2 RORA GTF3C3 ART3 NR1D2 PDZD2 MTBP MIMS2 TRERF1 KDM5C THOC2 SLC15A3 EBAG9 MATN2 DDX19B ACKR1 SIRT5 HELLS SRSF5 TMEM268 DNAH1 KLHL4 POMK ZNF660 CHRM1 RPRML EDEM1 ALDH1A1 NLK PPP1R3E DCAF16 RARB C5orf24 KLHDC1 YY2 DLGAP1 BRWD3 PDE4B ZNF264 RDH5 RMDN2 PRC1 FIGN STH RYR2 H4C1 LNX1 KMT2A PHF19 ACVR1B ZNF8 LRATD1 NEK10 ZDHHC11 HACD2 VWC2L PAN2 BRD1 CDH23 CEBPD PIDD1 KRI1 ODAD4 CSMD1 ULK1 ZNF267 RASD2 DMKN SPEN ZKSCAN4 SARM1 FXYD7 MTAP LXN AKAP13 ZNF587 TRHDE SPCS3 PIGL FAM133A FBN1 LARP6 TLK2 CNNM3 MEIS1 TTL MALL UPF2 NLGN4X SZT2 FAM20A ARL17A N4BP2L1 CFP TAFA2 RADIL PDZD4 ACTN4 FBXL4 UST ZNF180 SFRP2 STX19 CEMIP CELF1 MYO5C CAMK2N1 CREBZF ITPKA SIRAL2 LENG8 CCDC47 CAMK2A CACNA1B LPGAT1 GPHN DNAAF11 MARVELD1 KCNH4 GLIS3 CRTAP TEDC2 HIC2 NCOA3 TMTC4 TIAM1 ZFP14 ZNF383 TCHP ZNF696 JCAD MGAT4A MST1 EWSR1 SHANK3 OSGEPL1 GALNT18 ARHGAP10 ISG15 VPS13A PMFBP1 CAMK1 POLR3A H1-3 NEUROD1 FAM217B TAS2R43 MTRFR DDX5 CACNA1G BBS5 TMEM8B TASOR2 RASGEF1B GGTLC1 NR2C1 EMSY CCDC57 EHMT1 ZNF711 TSHZ3 ZNF268 PARP2 DNAJC5G PAXBP1 DOT1L KCTD8 KIRREL3 ZNF786 ZFY CAMKK1 CEP41 TRRAP PRR22 RECQL4 SFI1 ZNF773 TDRD6 SIK3 POU2F2 XYLB DLG5 CITED1 NR1D1 TMA16 ZDHHC14 FAM161A CFAP69 ARHGAP32 KNDC1 TMEM86B ATRX AHI1 HRH2 NME5 CEP131 PRPH2 MEI1 CEP95 ATG16L1 CADPS2 VPS13B CYP26B1 HNRNPF UBE2C GRIA4 ANKRD16 OSTF1 ACAP3 SLC22A9 CACNA1C HTR3B ISG20 FOXP1 CDKN2A RSPRY1 ZNF717 WASF1 ZNF292 PRRT2 GPATCH2L ZFC3H1 RGS6 ZNF333 UBP1 RAPGEF2 ZNF17 TAF1C TSHZ1 BAHCC1 DMPK HIRA SAPCD2 CHD1 CUX1 RBL2 MTPAP ANAPC4 TOR2A CNKSR2 NGEF EXD3 ST8SIA3 PTPN3 MAGI3 RSAD2 KRTCAP3 WFIKKN1 L3MBTL3 TMEM171 EPHA3 SEMA5B BRCA1 WFDC2 PTGS2 ZBTB25 ITFG2 ETV6 CDKN2AIP VWDE MIS18A SNX8 LTK HSD17B11 STOX2 ATP2B2 TSPAN14 BSDC1 MGAT5B RFT1 ANKRD36B RPS6KA3 EHD2 ATRNL1 PUS1 PDP1 TCF7L2 ZNF532 EXOSC10 RNPC3 RNLS SLC24A4 RASIP1 CTXND1 PLAU PLEKHA5 SIPA1L1 INKA2 MAMDC4 DAAM2 ANKS3 STAMBPL1 ADRB1 DIS3L2 TAF5L SETDB1 GREB1L ANKS1B PPM1J KAT6A NNMT CACNB3 IL17RA TDG EPCAM PRKCI SLC45A1 LINGO2 RIF1 ANKRD26 WDR82 CCDC152 HDAC7 CCNO TAS2R30 TUBGCP3 MANSC1 TRIM14 TAF8 EXPH5 ADAM9 SETD2 ARL6IP5 FAP CDH7 IRF3 ACTR5 DSP MPHOSPH9 VRK2 SLC38A11 NID2 GNPNAT1 CELSR3 KLHL11 BACH2 DNA2 TNFRSF4 UBALD1 SRSF1 ZNF567 TMEM50A ISG20L2 EPC1 PAX8 PEG3 SP9 BTBD3 FGF17 CPLANE1 RBFOX1 RAB12 ANKRD33B PILRA SEMA4C KIN BST2 ZMYM5 PCDH11Y ZNF710 TLL1 EXOG MAML3 AP1G2 GSG1L PPFIA4 ITGB1BP2 LRCOL1 CAVIN3 JMJD1C CCDC59 HNRNPL N4BP2 NKTR KCNH3 TRANK1 LZTS3 NDUFAF7 FBXO11 RFTN1 FTO KAT6B ARMC1 MICAL2 RCN3 ECD

Column: 42003_2025_9397_MOESM5_ESM.xlsx-Supplementary_Data_3-Supplementary_Data_3_1120_PLS1_genes_Z-score_3_pFDR_0_05_associated_with_ReHo
Genes (1011): EIF2D LAT PCNX4 STX17 GEMIN5 UMAD1 CNBP DPH6 TYW1B POLR1B KMT2A RIPK1 VWDE WDR55 ITIH4 H2AC11 ASB8 SPDYE5 DCAF12 GEMIN8 NPFF METTL15 TMSB15B CDIN1 C6orf47 RSBN1L NRG4 DLG5 COIL LAS1L CDK8 EML5 C3orf38 VWC2 LIMK2 NR1D1 RCAN1 PFKFB3 DOCK11 SZT2 SAAL1 UBTD1 ZNF711 ZBTB48 RNF146 IQUB TMEM267 RAB9A PCF11 RNPS1 ZNF175 CEP152 CYP2U1 TTC14 IWS1 PABPC5 ZNF713 CCDC152 STAG1 RBM15 XKR8 LPCAT3 PPIP5K1 UPF2 TRIM61 AFF4 MBD5 ARL5A PDGFD PUDP HMGN3 MPPE1 ZNF674 PLOD2 SERPING1 ZBED6 ZNF33A VSIG10 CADM4 HNRNPAB CCDC7 LAMA3 NDUFAF2 CSKMT FAM204A PDZD4 CRY2 SCT FEN1 ZNF502 PCDHGB4 RNASEH1 CCDC191 CCDC157 GALNT18 MC1R RTEL1 PCTP PCDH11X HNRNPD CEP120 NR2C2 OSBP ACKR1 PCDHB14 SPEG ZNF709 IGF2BP3 PRKCSH ZNF615 GSR SPG11 ZC3H14 THAP6 RCC1L KCNH4 AURKC FAIM KBTBD2 RAD52 BTG1 DDX19B LONRF3 RASSF7 ZZEF1 PLAU WDR82 PECR SLF2 RAB40A GDAP2 C20orf96 RSAD2 FNDC9 KIF27 CACNA1C RNF20 DRC2 TUT7 NFYB MDM4 CATSPERQ NPAT LIAT1 ZNF766 TRPM7 ANKRD49 CIZ1 PTPDC1 GRWD1 STX18 INTS14 POFUT2 SRSF5 CCDC181 KCND3 MCL1 CMKLR1 SPIDR OVGP1 FIRRM KDM1A SMG9 TADA1 TLK2 EOGT BCCIP CPSF7 CEP57 PDCD11 LRRC17 YBX1 TSHZ1 WDHD1 PALB2 POU2F2 NSMCE4A LDAH GPALPP1 POLR1E MAN2B1 MAOA PEX16 LEO1 INTS6 CCDC120 ZSCAN26 ZNF283 AMER2 SLC35B4 INSYN1 CAPN7 PTGES3 IFT43 WWC3 SGO2 GOSR2 KRTCAP3 ZBTB40 FTO KYAT3 SCARF2 STEEP1 PODXL2 RECQL5 MATR3 PHKA2 FKTN VCF1 FICD RANBP10 PPP1R2 P3H4 ANKRD23 RANBP17 FOS RHBDD3 THSD1 SETBP1 WDR43 N4BP2 PDYN PKNOX1 CARM1 VAMP5 UBE2G1 MCM3AP ZNF449 HYOU1 NTN5 FGF17 BHLHE22 EBLN2 PTPRS TP53AIP1 IFT88 ZCCHC10 PROSER3 SIRAL1 CCDC57 PABIR2 UTRN LATS1 TMA16 TMEM168 RPAP2 NPL PDE3A TRMO NKAP CACNA1E NRDE2 HACD2 NAT9 TSLIG2 IRAK1BP1 MDC1 HIVEP3 TMCC1 SPRTN NUMA1 C19orf25 DHX40 STK40 AKAP10 CASP9 IGFALS H2AC25 AZI2 ZNF221 ACAP3 CDH2 BSDC1 L3HYPDH SDHAF3 CEP89 TDRP POLB KDM4C GLI4 FBXL4 HELLS RO60 TENM2 DNAJC8 METTL2A UIMC1 LIN52 CNPY3 ZNF394 SCAF11 MTG1 GPN1 HNRNPL ANKRD45 PURB ZNF512 MCMBP UBAP1 RGS17 TMEM91 MTERF4 CFAP53 SLC25A16 PPP1R8 RAPGEFL1 SPATA6L DNA2 MED14 TRPC1 STAT1 IRF3 RAP1GAP2 MAD2L1 TFDP1 YY2 UNC13B ZNF395 CHCHD3 NEIL1 APPL2 CFAP65 AMT NAA60 KRR1 MCM3 PXDN FUBP3 UNC13D SLC22A4 H1-4 RAD51D TTLL4 PMS2 CEP350 RSAD1 POLR3G HERC3 MTMR12 SF3B4 CEP131 RAB3B WFIKKN1 ARB2A PNN INTS8 OSBPL11 ATRX FAM90A7 SNAP23 RFX5 TM2D2 DCDC1 ATAD2B EYA3 GPHN ARSB MIPOL1 ZNF19 ELL IGDCC3 ZNF214 N4BP1 LPCAT1 TRAP1 BTBD3 SPDL1 PHC2 ATF1 PHTF1 HSPA14 C1orf162 BCAS4 KRABD2 SIAH1 PILRA IQCN NECAP1 QTRT2 NLGN4X TPRKB ARL9 ATXN7 ANKRD36C ZNF586 OSBP2 XPO5 LIN7C USP3 CCZ1 TUT4 EMSY SP3 WWP2 BANF1 ANKS3 NAA16 ABRAXAS2 PGBD2 ADAM15 GPR75 WDR53 SIK3 TAF1L FHL1 SDC2 SOCS4 HAUS4 CTTNBP2 VN1R1 REV1 RIPPLY3 CPSF4 CCDC136 USP38 CEACAM19 NUP98 NOP14 VPS39 SMARCC1 MAP3K14 PEX39 RALYL FASTK TRDMT1 JAK2 PRSS27 FAM151B SLC25A34 ZNF32 NDUFAF7 DDI2 PYGO1 NIN ZNF224 AVIL DGLUCY DISP1 PRPF3 RFC1 PRR14L FSBP WDR75 TERF1 SLC44A5 ARAP1 PGGT1B ZNF331 H1-0 CTNNA1 CPSF6 ERO1B TTC8 HDAC7 PHF19 SAFB2 SLC45A1 TOR1AIP1 ZNF286A TUT1 POMT1 DCTN4 ECHDC2 EHMT2 USF2 MIB2 RUVBL1 PSIP1 RPN2 TMEM8B SECISBP2 DNAAF5 AMMECR1 NUP205 CALN1 SHF ZNF740 SEL1L3 CENATAC HEATR3 DSCAM THG1L WDPCP ODF2L MTBP PIK3R2 RNF180 ARK2N DIPK1C TBCK LENG8 GMDS RPRD2 BTN2A2 RAB30 SLC60A2 ADAM9 CDK5RAP2 ODAD4 ZNF662 ZNF660 SPAG16 EXOC4 HLTF NEK10 LRRFIP2 NR2F1 IFT20 CEP44 KRT18 RBM22 MRE11 GGTLC1 BTG3 SLC50A1 CABLES1 NBPF3 NPIPA8 GON7 HERPUD2 NSG2 NUMBL DXO H4C1 EP400 ADIPOR1 UBQLN2 LDB1 TRRAP CDKN2AIP ANKFY1 DNAJC12 CENPC RBM6 PATE2 DDX31 MTF2 LRRC4B INSYN2A WDR5 PARG ERI2 CCDC66 LY6G5B SP9 POMT2 PBX2 MAK16 LRRC37B PIAS2 SMIM10L1 CTPS2 SZRD1 HIGD2A YTHDC2 RERG HAT1 COPB1 MIPEP OGDH TMED8 MAMLD1 BOD1 ATP8B2 RASA3 EID3 MRPL50 PM20D2 EML4 HAUS3 REV3L HMGN1 UNKL ACTR5 SIRAL2 ANP32D CCDC125 CSNK1G1 TMEM167B CRKL MANSC1 UBE2R2 FYTTD1 ZNF10 PANX2 MACO1 CNOT1 ZNF594 MIDEAS COL11A2 BRF1 MLF1 ZNF548 ITSN2 UBAC2 PDPR TTC21B NOXO1 SS18 GPANK1 REXO4 ING5 TIAM1 SLC22A17 OTUD6B SFSWAP TOPORS TAS2R30 ZNF511 EWSR1 SCLT1 IFT52 LTO1 RNPC3 AP5B1 FAAH PSMG2 ARID1B TRPV1 FAM161B CARF GALK2 UBE2J1 HMGXB3 DERL1 PDSS1 CIRBP CATSPERT INSR DAXX DNAH9 TGDS RLIM PIK3CB ANKMY2 KAT6B DCAF16 KIF5B CDK19 AQR WASHC2A GNRH1 STOX2 SYBU KDM8 STAM ZCCHC9 MST1R CCDC59 DGCR8 ABCB7 CRY1 MACF1 PATJ NSUN2 ZNF717 CFAP69 U2SURP TRIM7 VCX RBM39 ABL2 USP28 AGO4 TAF1B ABHD18 BRI3BP ZNF677 EHMT1 LXN ST7L MATCAP2 TUBGCP3 OS9 NAT10 ZNF292 CBX5 AGO3 DTX3 MET EXOC2 ZNF667 NKTR TANK CTNNB1 ZSWIM5 KLHL41 OAS3 ZFP3 L3MBTL3 TBCEL VCX2 B3GALNT2 ZNF772 PPP1R35 ZNF446 LRP2BP CARD9 KDM5C FOXK2 ZNF692 DDX59 ZFYVE26 TCHP CRIP3 MAP3K10 MED13 ZNF44 ZSWIM8 CCSAP DOT1L SPTB CEP95 PEX1 NPHP1 BRPF1 DENND4A RBM7 EMC2 ZNF790 MIS18A PDE6D EID2B SLC26A8 CAPRIN2 MTHFD2L BRD1 SEC31B PPFIA2 PEAK1 TMSB15A CUL4B OLR1 CMBL SCRN1 SCAF4 KHSRP COL5A1 ZNF81 TRAIP ZNF789 CCER2 ARID3B SDHAF4 ZNF773 ORAI2 ZMYM5 PRR12 DUSP22 NRN1L FBXO9 RCAN3 MTCL2 ARHGEF33 CA12 NPR2 BRIX1 MEF2A PCDH11Y ISG20L2 ZNF800 LRRC7 ZNF620 RAPGEF6 UCP3 HNRNPU ZNF577 CFP DDX5 ZNRF1 ZNF333 MFN1 ACACB CDK13 ZNF264 MCCC2 NELFA WNT3 AMY2A RIMKLB ESF1 ARGLU1 DUSP7 UBAP1L RASGEF1B NT5C3A ANKS1B NSL1 UBA3 PCSK4 MSH2 RFX7 ZNF146 MBP PAFAH1B3 UCN CCDC88B FAM90A1 DNMT3A C1QTNF4 PLK5 ZDHHC18 FBXL22 PBDC1 TCEAL7 IP6K1 EPS15L1 POLR3A TUBE1 STX8 LRCH3 B3GALT1 ADD2 SCRN2 SLC25A19 DHX9 ATXN1L DCAF7 SEMA5B WDR97 ABCG1 CRLS1 MED6 ZSCAN23 ITGB3BP PHC3 NEGR1 INTS2 SUPT20H ILKAP SKIL COX20 FAM135A ZBTB8A ATAD1 PCDHGA3 LUC7L GNPAT ZNF280B ANKRA2 DTD1 SMC5 EPS8L2 RFXAP PAXBP1 CAV2 MAML3 ZNF140 TBL1X AXIN1 TSPAN3 UXS1 DDX3X SYS1 ZBTB47 UTP23 SORBS3 SFI1 CHSY3 UTY GREB1L ATP2C1 PCDHGA7 AVEN INKA2 PAN2 SPA17 ARMC2 UBR2 CCDC171 NUP88 SLC18B1 PBX4 OFD1 STMP1 DOP1A MKNK1 BNIP1 ACAD11 TNRC6C GIGYF1 GPX7 DYNLRB1 ZNF70 HDAC2 TXNRD2 ZCCHC7 FRMD4A ACIN1 POMZP3 ARL17A XPO4 FBXO30 SP4 UBE2NL KHDC4 RUFY1 SYNGAP1 MCTS1 UBALD2 HYDIN SDC3 TYK2 ACP2 SKI FARP2 KCNT1 ZNF337 CUL7 CCDC142 FLACC1 ATXN7L1 SLC25A41 NEIL2 NONO ZC3H8 TET2 ACSM1 MFSD8 MINPP1 ZIM2 KLHL36 JUND TCERG1 CCDC177 SLC6A15 PAPOLG MPV17L TSEN54 MZF1 WDR1 ZNF74 FLYWCH2 FANCG KCNK10 OPHN1 FTSJ3 SHANK3 SIRT1 EEF1A2 TBC1D17 METTL3 SEC22A HNRNPK TRIT1 MED19 SARM1 ZNF112 ITFG2 RNF217 CHPF ASPDH PRPF39 PGAP2 ZDBF2 PSPC1 CFLAR MTFR1 NDST1 CEP162 FBXL3 ZKSCAN8 GINM1 SYCP2L GFOD1 ALDH8A1 FAM185A AP1G2 KMT2E PRDM11 ZIK1 TRMT11 VSIG8 FAM13B FBXL20 TRIO KDM7A ZFAND4 AIM2 NPIPB2 MTERF2 GPR107 GABPB2 RAB11B ZDHHC11 SYT7 ZMYND11 CLEC2D PANK1 DNASE1L2 ZMYM3 LNPEP PRDM5 PHKA1 SLMAP MUTYH CEP295 PPP4R3A GPR135 ENO4 ZNF77 BRD2 ULK4 NAALAD2 SRSF6 RBM28 CASP3 ATP7B ZNF718 HSPBAP1 ARFRP1

Column: 42003_2025_9397_MOESM6_ESM.xlsx-Supplementary_Data_4-Supplementary_Data_4_1603_PLS1_-_genes_Z_-_score_-3_pFDR_0_05_associated_with_ReHo
Genes (1485): RNF175 CEP290 PRXL2A EDARADD TUSC2 UBE2S TUBB3 RMND1 OVOL2 RGS5 C2orf69 CENPS HNRNPA3 CCT5 AHNAK2 MSLN KPNA2 PDLIM7 APEH CHMP4B CMAS GRIN2D GALNTL5 NMNAT2 EIF2S2 HEXIM1 ADD3 GOLGA2 RRH HSBP1 FAM131A CDH11 EIF3H PGAM1 PMPCB GANAB PLAAT1 CIMAP1D MFSD2B ZNF319 SAMD10 NRXN1 CAPNS1 CRYBB3 ATP5F1A ZNF184 GPR68 FTH1 OR2Z1 DKK3 KRTAP5-10 C6orf120 MAEA NEDD8 GUCY1A2 NXF3 MIGA1 RAB35 CHRNA4 AGMAT CCM2 CCDC110 FAIM2 JAZF1 NPLOC4 LCMT2 MSANTD4 TTPAL TRO SLC25A26 TMEM52 EIF5B AKR1C3 CSAG3 HSPA9 TPM3 MLLT11 ERICH1 WTIP WNT6 CNTN6 BAG5 CYB561 CXCL14 ADCY2 CHRDL1 MTHFD1 CDK2AP1 IARS1 RABEP1 DNAJB6 ZNF793 LYPD8 NDUFAF4 TMEM150B IL17D GPR15LG CTRB1 EVI5 MAB21L2 KIAA0232 RNF139 CDC34 KRTAP6-2 KRTAP20-2 SLC25A45 ZNF429 PSMC1 GFOD2 FAS IMMT CARMIL1 COA4 DPCD TMEM64 DCTN3 CTH RAB6B TSACC E2F3 MED31 PPBP CLCN5 NUDT10 EPOP ATIC PSME3 DLD GAST DEPP1 PWP2 GNAQ NMI ZFP64 SKAP2 ME1 DOCK4 CALHM1 IFT57 SC5D LRATD2 HSPA12B SNN SNX12 SPRR2E RCHY1 GPD1L ATP6V1A COL12A1 PRPH CPXM2 NDUFC2 SEC61A2 TFRC ZMPSTE24 LYRM4 MRGPRD MEI1 PCMT1 IFITM10 NDUFB3 ARNT2 HMOX2 WDR38 SIK2 RXRA SEH1L TUBA1A GORASP2 DOCK3 KCNJ12 FTHL17 TMEM141 ITGB1BP1 PPARG RAB3C OR4D2 MSMO1 CCT4 SIGLEC6 WIPI2 SFXN4 OR10G2 CSF3R AVP SLC20A1 DZIP3 ARHGEF7 DYNC1I1 PTP4A1 C11orf87 ACTN2 IGSF11 ARL3 RTL6 SKAP1 UTP3 NIT2 NAXE INF2 FAM131C BHMT2 ADO CREBBP NCKAP1 DCUN1D5 MCOLN1 DHRS7B ARHGDIB TLR5 TRUB2 DVL1 OSER1 SCN8A ELMO1 EIF3K GFM2 GPX3 PMPCA PSMB6 DEFB123 ILDR1 PPIAL4A NOS2 TNFRSF21 LSG1 TIMM23 ABHD12B ESYT1 TUBB8 GULP1 LIME1 VCL HS6ST3 ZNF25 CCDC34 HSPA8 KLK10 OR4D10 LRRC8B EMP1 ATP6V0D1 WDR45 KLHL2 ADAMTSL3 CIDEA GPR152 SPARCL1 DDX1 YPEL5 VRK1 WFDC3 GPRASP1 SF3A2 FYCO1 C2CD4B PITPNA OTOF SMCR8 C2CD2 TMEM184B CWC27 PTPRF PPP2R2A USP9X WNT10A ZBTB41 MARF1 RSRC2 RRP15 GNG3 LBH CXCL5 SLC16A14 NDUFB6 KDM3A AGBL4 WSB2 FERMT1 FADS3 SOX18 DACT3 IDI1 DCAF4 RTN4IP1 OGFR ANO8 GPR142 DBNDD1 GRSF1 PLEKHA5 CLCN6 ATP6V0E2 BOLA1 CBLN2 NEUROG3 RTCA UQCRQ ARL15 LINGO1 RHEBL1 QTMAN DPM1 SAMTOR SMYD2 LAPTM4A ZMAT3 POMGNT2 ATXN7L3B CDH22 TIMM50 SAMM50 SIGMAR1 C3orf80 FNDC11 WDR47 TUBA1B ZC3H15 STUB1 DNM3 PLA2G4A RAD1 ZIC1 SLC52A1 RUNDC1 FBXO2 CCDC87 IGIP SNX10 PSMD7 ADAR UBE2Z AVPR2 CYB561A3 TIMM10B ASGR2 SQOR DYNLL1 CHMP4A MT1M GREM1 LCP2 PSMD12 SLC35F1 UCHL1 SOX5 SNRNP25 GBA1 KIF17 SPEM1 CHAC1 NPHS1 CARD16 COX4I1 NLRC5 SLCO2B1 HELZ2 RNF128 CIAO2B ADGRB3 GPR22 LGALS1 CDH10 RAB15 PSMD1 C19orf38 HS3ST3A1 MTX3 RTBDN MUL1 RTN4RL2 RAC2 NAP1L1 LYNX1 LMO4 RREB1 ETFB ZBBX CTSD PYCR2 TAC1 MMP28 TBC1D10B CHEK2 TOX4 AOC3 MPND LAMA2 MRPL51 GDI2 PSMC3 SULF1 SENP2 KLHL29 WIPF2 DNM1L HEXB FBXW7 TCEAL5 DYRK2 COPS6 INPP5K CLTC TMEM101 SLPI ZNF646 SLC40A1 SCG3 ACTC1 LAMTOR2 GSX1 FMO2 CCDC92 ARSD TMEM200C LRRC59 WFDC1 UPK3A PSMA6 BMF ANO3 CRACR2B DPY19L1 DMAC2 ZNF622 LRRC15 MGAT5 TPST1 SERPINI1 CHST8 KCNK7 KCNQ1 CCT8L2 CDYL2 ATP6V1E1 NDRG4 SDK2 CDT1 RAB4A TPRG1L RNF145 LCE3A ZDHHC21 NDUFB2 MED10 ACTG1 GAL KCNT2 APBB3 SERPINB2 FBXO28 EIF4ENIF1 MAPK11 DUSP6 YTHDF2 BAIAP2L2 PLS3 ATP5MC2 CHCHD1 SERPINB8 SNAPC5 CCDC68 SKIC3 TUBA3C TBL2 UGT2B10 DNAJC5 SUSD5 GPR26 PCDHAC2 HCRTR1 PLCH1 LRRC40 GNA14 TNFRSF1A SNRPG URAD SLAMF8 KATNAL1 FN3KRP SUPT7L BTBD1 POP4 RB1 VSIG10L RHEB NTNG2 CTNNBIP1 PPP1R14B NAE1 OXR1 SV2B SH3GLB2 NBAS SNX33 MCCC1 ADRA1B DPYSL2 RIT2 R3HDM1 LRRC4C COA1 KRTAP10-11 MYO5A ITGA8 PCCA HCN4 CHL1 GPATCH4 EMC7 TMEM14B MRPS14 ZNRF4 CCNH ANKRD28 LCE2D CYP3A5 CCNL2 TESPA1 RPL17 MPPED1 AKAP11 B3GNT2 CDH18 SH3BGRL2 E2F1 PC FRA10AC1 ITGB2 EPHA10 MRPL30 CRYBB2 TMEM70 SERPINI2 ENTPD2 RNF4 ZNF239 SH2D5 DTX4 ST6GAL1 AGGF1 TTC19 SKP1 GAP43 COPS9 PLA2G7 TPI1 CALM1 EMC3 KLRC1 NDUFA9 SPR SGTB STARD4 PEMT FAM162A CTXN2 GOLPH3L ARMCX3 FAM234B METTL13 HMX2 CLU GBE1 SLIRP EIF3J TBKBP1 CFAP107 KDELR3 GUCA1B RUBCN GPX4 ATP5PF COL24A1 RER1 GDE1 HDDC2 MPI POP7 MAP2K4 TMEM147 RPUSD1 TXNL1 TXNL4A YIPF1 SMPD1 DBT PHLPP2 CTXN3 CNTN4 SPON2 HBM MGAT3 STRAP ALPG MYL6 BEND5 ATP2A2 TXNDC16 SERINC3 SLC25A3 SMIM10 CETN2 PTPRK TPST2 C17orf67 SLC35E3 ACOT13 NDUFS6 PAQR7 TWIST1 AP3S1 IFNL2 LRRC73 PHOX2A VIT CLSTN1 CUL4A PCDH10 SYAP1 TAF9 CDHR2 P2RY4 STRA6 ARL8B SEM1 SPATA18 INTS5 LNPK MORF4L1 SERINC1 PDZD2 DUSP2 NKG7 ANKRD27 MAPK13 FIG4 CABP2 GNA15 NDUFA12 SELENOW HARS1 CACYBP ZMAT2 TUBB2A NUDCD2 SPCS2 NDUFA6 ABCB6 MMUT PINK1 MFAP1 FUT9 TMSB4X CFAP74 NSF KCNA5 KIAA1191 GEMIN6 NAPEPLD KCMF1 CDKN2D HTATIP2 LRRC14 SLC38A10 DNAJC7 NDUFAF8 MYBPC2 NT5DC3 OR14I1 WDR7 RBBP7 WAC TCERG1L RASL11B XYLT1 OSBPL3 AASDHPPT SYNGR4 POLM CNOT7 CYB5A DNAJA1 RETREG1 MRPL40 LYPD3 TOMM20 MRPS18A PLA2G6 ACTA1 VSTM2L EPHX3 XK ELP3 NETO2 TRMT1L DAGLA CALCA UQCRFS1 TMEM178B GP9 BAALC PRDX5 SOWAHB ZNF219 SLC25A46 TM2D3 NLN ME2 DCTN2 BCL11B MCHR1 TULP4 PSMC6 SELENOI CLCNKA TOMM5 GLRX2 SOX13 TUNAR EFL1 RASA2 NDUFB8 TMEM183A SPRR1A DYNLT3 SQLE NTMT1 ATG7 RASD1 SPHKAP FDPS TNFRSF14 SACK1H HS6ST1 TMEM126A GMFG SAMD4A INSL3 HTR1E FKBP2 WDR26 ATP6V1C1 BNIP3 HERC1 NECTIN3 CBLN4 EBNA1BP2 PRDM6 FURIN APLP2 HINT1 CCSER2 LYPD6 PCSK9 RTN3 PTER ADCY7 FCER1G ACAD8 DMWD CFDP1 PRAF2 GLG1 MRAS NUAK1 STEAP1 WNT5A CDC27 CD37 NDFIP2 CDC42SE2 PLXNA1 FDX2 SYTL3 RAPGEF5 FLAD1 PNPLA3 RBM8A GABARAPL2 PERM1 FAM120AOS CTNNA2 EID2 GMFB AP3M2 ACTR1A TSHB OR5B17 CEP15 USP7 KCNMB4 RPH3AL SLC43A2 STAU1 H3C12 OPRK1 RAPSN STX7 UGP2 CAPNS2 NPW TTC27 ARPP19 GGNBP2 TEX30 TMEM151A CCDC102B GDF10 MYH10 NRIP1 NTRK2 FAM229B MRPS28 MLNR FITM2 SLC9A6 SUB1 COL5A2 BEX5 SNX3 SCRN3 PRRX2 HPRT1 DOK6 NPBWR1 TCIM FKBP1B CHORDC1 SLC35G6 UBE2D3 ASS1 ORC5 MYOM2 GRIA3 MAFG COLGALT2 TPGS2 TUFM NUDT14 PRUNE2 UBE3A HSPB3 KRTAP6-3 KCNK6 CAPRIN1 LDLR COMMD9 SUCLA2 IFITM5 CA10 TBC1D9B SAMD8 MLYCD YBX2 BTBD10 OLFM3 PAX4 DNAJB14 ID3 SLC6A8 LALBA AKT3 TSLIG3A TLR9 NEU3 CREG2 BAG2 KCNC2 CALM2 ST3GAL1 PCDH8 CDH13 POMP UBE2M CALML3 MMS19 UTS2R ATP8B3 DEFB124 PHGR1 ALAS2 UQCC1 MEGF9 ENPP4 FBXO22 GPR153 PRKCG OSTF1 CENPF RASSF5 VWA7 AQP11 MFGE8 MCUR1 PPP2R5E STMN2 EIF2S1 TBXT CCK GLIPR1 MRPL20 ST8SIA5 DUSP3 MED28 GGTA1 MRPL18 CTNND2 PTRH2 HSPE1 TRIB1 SURF2 AMN1 GRM2 RABIF SMIM12 RBM18 LMO3 PRDX1 CYP17A1 HARBI1 MAN2A1 NIPSNAP1 NDUFS5 TFDP2 SCRT2 CYP1A2 MOS GPC6 NFE2L1 S100A2 TCP1 C12orf76 TXNDC17 BEST4 TOM1L1 CABP5 ACAT2 SLC39A11 PTGIR RANBP2 ENTREP3 GAREM1 CCNDBP1 NIPSNAP3A NDUFAB1 PEX11B PSTPIP1 PCYOX1 OR3A2 ANXA4 SLC1A1 CCL24 MAP2K5 SMPDL3A CNTNAP2 SLC5A12 TRABD SPRING1 NTN4 PDHB SLC10A4 TNFRSF8 TEX29 HSP90B1 MRPL37 PFN1 CAMK1G NFAM1 FAXC B4GAT1 MBD4 MPZL1 GRB14 MIEF2 APOL4 VPS35 HSF2 LHX8 KRTAP4-1 RASGRP2 BEX3 KRT85 SCAMP3 TRIM10 POLR2H CACNB1 APH1A ACP3 WDR3 CCT7 KIFAP3 ZC4H2 DEMA1 HNF1A PPEF1 SLC39A10 TTLL12 GPR157 KRTAP1-3 TCTA KIAA1549L UQCC4 TMEM150C SUPT4H1 PRSS3 LDHB LCE3C PTK2 GAR1 ADTRP SPSB4 RDH11 CASTOR2 LCE1A LSM11 TMEM232 NOP16 DAD1 CCDC43 OR2H1 RPL26L1 NME7 ENPP6 ATG5 RAD23B SRP19 POLR2A HLA-DQB2 NECAB1 COX11 HSD11B1L FGFR1OP2 WASF3 SYNM ARHGEF28 STK4 ARHGAP45 KCNV1 AURKB ARHGAP20 EXOC8 ECT2 SATB1 OPTN CACUL1 DENND2D REPS2 ETV1 AHCYL2 ELFN1 FBXL16 ATP5PB COPS5 PSMB7 RAB3GAP1 DHH RCN1 KREMEN2 CHRM4 CLPS REEP5 GLP2R UHMK1 SAP18 DNAJC19 USB1 NRCAM TEX44 RIPPLY1 C1D DDX18 RTP1 SHISA4 CD4 COL6A3 SCGB3A2 SLC7A1 PCBP3 CYP51A1 WFDC12 NDUFS3 ACR ZXDB MRPS21 PREPL KLK7 RAB3D OSCAR COL11A1 PPP1R9A PLBD1 TMTC1 EN2 HDAC9 CHCHD4 VPS37C EIF1B MALSU1 CKMT2 SNTB2 RTP5 RAC1 RTL8C SMIM43 GOLT1B TM6SF1 COX6B2 DRICH1 PPP1R11 RGN PCDHB2 LRRC20 SVOP PWWP3B TRABD2B TXN UNC13A PHF23 FOXB1 GOLGA6C CLEC14A PPP1R12A MYMK YME1L1 GGPS1 UBE2B ACKR5 BECN1 COPS4 MBD1 MTCH1 PI4KA PEX10 PEBP1 CYB5D2 MICOS10 KIF3A AKAP8 CPT1A PPM1L VPS13D TUBB4B GALR3 PGAM4 C1S VPS29 DRAP1 B4GALT5 ETF1 ZNF226 EEIG1 ZC2HC1A TIMM17A MGLL SMAD6 LDHA USP12 MTA3 DRAM1 CR2 SLC25A24 KCNMB2 CDKN3 TMEM196 PIANP CRH CCNYL1 CDO1 PSMA2 SPRY4 CRYBB1 GMPR2 RPP40 TTC9 AKR1C1 FHOD3 UBR1 TMTC3 CUL2 OSTM1 HAUS7 NAA20 TNNT2 CERS6 CDC123 IFTAP WDR93 C21orf58 SLU7 SLC16A11 AKAP12 CERT1 ATXN3 FGF3 TMEM65 ZNF329 PPP3R2 BEX1 SAP30 GPR20 ATP7A KCNK1 KIF3C SORL1 FREM3 STX12 TIMM10 CREB3L1 ARFGEF3 ECPAS COMMD10 RNMT GPD1 UFD1 PRDX2 STK39 RPRD1A USP5 SNU13 PDK3 PGAP4 TPD52 ZNF648 GTPBP4 CALD1 SCG5 GNB1 MTSS2 CRIP2 PHLDB2 ABCC6 NRP1 ICMT CRCT1 PDHA1 EEF1A1 PRMT5 SH3BGRL3 TGFBI HEG1 B3GALT4 RPS14 SMIM29 NEFL MFN2 TSKU MYADM MRPS9 CCDC85A NF1 ARHGAP25 XCR1 EPHX4 MYO1B GPT NUDT4 KLK9 PCDHB9 USP35 RHOF CACNG6 TRIP12 HS3ST2 HCRT SYNPO2 H3C6 UBXN2B MAIP1 DDAH1 OAZ1 UBE2L5 STEAP2 DSTN CD83 SLFNL1 PUSL1 RAB33A NISCH TRMT10C CKAP4 CD6 GLCE CLPTM1L PCGF5 SYCE1L DCP2 LCLAT1 BAMBI C14orf119 ITM2B PITPNB CDCA5 PUM3 MPL DDX10 FCN3 MDFIC GAPDH KIF2A FGD2 ZFP1 HACD1 MPC2 NDEL1 TUBA4A MYBL1 LHPP MANF AKR1C4 SCRG1 HSPB1 CDSN DHCR24 CHST15 FBXL19 ENO2 ATP6V0A1 CYP26A1 APOL1 NPEPPS NME1 CHPF2 DHDDS SPMIP3 PNMA1 HSPA13 TMEM14A STXBP5 ARMCX1 RTL8A ZNF492 CISD1 TREML1 RFLNB SOD3 RTL4 GABRA4 AP1M1 ELMO2 TMEM132B OAT TPBG MED7 CRYBA2 DLEU7 SUCLG1 PTCD3 GMPPB TRUB1 CDK5R2 FITM1 VXN MDH1 KRTAP5-6 TANGO6 GJA8 TUBG1 CILP CRLF1 PPP2R5C KCNQ5 MRAP2 TMEM11 WDR41 SCYL3 GGCT GOLGA5 GSKIP GTPBP3 PPP3CB PHLDA2 SRPRA MYL3 SYPL2 OAZ2 HSPH1 UBE2D2 STARD3NL GPNMB SLC6A19 NXPH4 GIMAP4 RAPGEF2 PRKAA2 C6orf62 TCFL5 PLEKHA1 RPL36AL FUT6 SEMG2 C12orf43 YIPF3 POPDC3 ATP9A PARP1 GLT1D1 LDHC IL2RB DCUN1D4 SERP1 TMEM187 NMBR COA6 MRPS18C SPRYD7 ARPC3 MAGED1 PEPD RIT1 ABCC12 G6PC1 SYNCRIP ARL5B CLEC4G ZNHIT3 ADAMTS8 HMX3 MIMS1 KITLG ODC1 KBTBD11 ECHS1 TRIM3 FFAR4 TFAP2C PIN1 SLCO2A1 MEDAG GPBP1 HOMER1 STAT6 SLC67A1 CTF1 SATB2 SRSF10 PPP2CA GSTO1 TMEM208 PIK3CD FZD3 ATXN7L3 MMP19 OXSR1 NIP7 YWHAG RPL5 PRELID1 C16orf95 CCT2 TBCA PRNP RAB11A CMTM4 GMPS CEACAM20 SELENOH SMIM10L2B BRK1 MACIR AGTPBP1 RALBP1 CREB3L3 DYRK1A APMAP TMEM175 TOMM40L IFI6 RTCB UBE2K UBFD1 ULBP1 CRYBG3 PAFAH1B1 MTX2 TMX4 CCDC25 PTPA DYM PRMT2 RGS4 MUC12 POLR2K GATB MUC4
